Paper: PMC5896562 (part 43 of 67)
Gene lists read by software from the paper's tables and supplementary files (Rummagene). Names were converted to human gene symbols, whatever the organism studied; row order is not kept.

Column: NIHMS882515-supplement-Supp_Table_4.xlsx-GSEA_Genesets_Analyzed-NQO1
Caption: to annotate differentially enriched biological pathways (Fig. 2b, c, Extended Data Fig. 4, and **Supplementary Table 4a–f**)
Genes (734): ABCA8, ABCC1, ABCC5, ABHD17C, ACADM, ACOT2, ACSL3, ACTR1A, ACVR2B, ACYP2, ADAMTS4, ADH5, ADM, AFAP1L1, AFF1, AFTPH, AGA, AGO2, AHNAK2, AHRR, ALDH3B1, ALDH5A1, ALG5, ALKBH1, AMOTL2, AMPH, ANGPTL4, ANKRD17, ANKRD44, AOPEP, AP2M1, AP2S1, AP3D1, APAF1, APC, APLN, APOBEC3B, APOD, APOE, APPL1, ARG2, ARHGAP10, ARHGEF7, ARL4D, ARMCX2, ARMCX3, ASF1A, ASIC4, ASPH, ASPSCR1, ATM, ATP10B, ATP1A1, ATP1B1, ATP5MC3, ATP6V0A2, ATP6V0A4, ATP7A, ATPAF1, ATPAF2, ATXN1, AURKB, B2M, B3GALNT1, B4GALNT1, B4GALT4, BAG3, BAMBI, BBS9, BCAR1, BCAT1, BCKDHB, BCL2L2, BCL6, BFSP1, BHLHE40, BICD1, BIRC5, BLTP2, BMAL1, BNIP3, BUB1, C3orf52, C6orf141, CA13, CABLES1, CACNB2, CADM1, CALCOCO1, CALD1, CALR, CAMK1, CAPG, CAPN3, CAPRIN1, CARS1, CASP4, CAV2, CAVIN1, CCDC121, CCDC9, CCN2, CCNA2, CCNC, CCNL1, CCNT1, CCT7, CD47, CD58, CD74, CD81, CDC123, CDC25A, CDC42, CDC42EP3, CDCA2, CDCA3, CDCA4, CDCA7L, CDH13, CDK1, CDKN1A, CDKN1B, CDKN2A, CDKN2C, CELSR3, CEP350, CEP55, CERS2, CETN2, CFLAR, CHAD, CHDH, CHML, CKLF, CKS2, CNBP, CNP, CNPY3, COA1, COG3, COG7, COL2A1, COTL1, COX16, COX17, COX7B, CPM, CPT1A, CRADD, CREBRF, CRIP1, CSNK1E, CSPG4, CSRNP2, CSTF2, CTBS, CTPS1, CTSC, CX3CL1, CYB5R1, CYCS, CYP4V2, DAD1, DAZAP2, DBF4, DBP, DBR1, DCK, DCLK2, DCP2, DDIAS, DEGS1, DELE1, DENND5A, DERL2, DFFA, DGKD, DHCR24, DLC1, DLGAP5, DMPK, DNAJB9, DNAJC7, DNM1, DOCK1, DPY19L1, DRAM1, DUSP6, DUT, DYRK3, E2F3, E2F5, EEA1, EEF1A1, EIF1, EIF4EBP1, EIF5, EMD, ENSA, EOGT, EPC1, EPHA2, EPHB4, EPOR, ERC1, ERCC5, ERI2, ERO1B, ESD, EXOC6B, EXOSC2, EXTL2, FADS2, FAM177A1, FAM3C, FBL, FBXL8, FBXO33, FBXO34, FBXO5, FBXO9, FBXW9, FHIP2B, FKBP15, FKBP4, FLNB, FNBP1L, FOSB, FOSL2, FOXC1, FTH1, FURIN, FUS, FXYD6, FYB1, GABARAP, GALK2, GARRE1, GBP1, GCLM, GDI2, GFPT1, GGH, GID8, GINM1, GINS2, GJB2, GK, GLA, GLDC, GLO1, GOLM1, GRAMD2B, GRSF1, GSDMB, GSR, GSTZ1, GUK1, GYPC, GZF1, H4C12, HCCS, HDAC10, HDAC11, HECW1, HEG1, HELLS, HERC4, HJURP, HMGB1, HMGB2, HMGN2, HNRNPAB, HNRNPD, HNRNPL, HOOK2, HSP90AB1, HSPA4, HSPA4L, HSPB1, HSPH1, ICAM1, ID2, IFI6, IFIT1, IFRD2, IGFBP5, IKBKB, IMPACT, INF2, INPP1, INSIG1, IQCB1, IRF1, ISG20, ITGB1BP1, ITPK1, ITPRID2, ITSN1, IVD, JARID2, KARS1, KBTBD3, KCNAB3, KCNIP2, KCNJ10, KDM6A, KDM6B, KHNYN, KIF20B, KIF2C, KLF10, KLF3, KLF5, KLF9, LAMP1, LANCL1, LARGE1, LBR, LGALS3, LGALS8, LGALSL, LIMCH1, LIMK2, LITAF, LMNB1, LPAR1, LRIF1, LRP5, LRPPRC, LSM10, LSM4, LSR, LTBR, LUZP1, LY6E, LYPLAL1, LYSMD2, MACO1, MAFF, MALT1, MAN2A1, MAP3K11, MAP4K2, MAP4K5, MAPK1, MARCKS, MBIP, MBNL1, MBP, MCCC2, MCM10, MCM2, MCM3, MCM5, MCUB, MDC1, MDM2, MECR, MED13L, MEF2A, MEN1, MFHAS1, MGAT2, MIS12, MITF, MNAT1, MOB1A, MORN2, MPHOSPH6, MPZL2, MRPL10, MRPS28, MSRB3, MSX1, MT2A, MTCH2, MTMR12, MTX1, MX1, MYB, MYCBP2, NAA30, NAB1, NABP1, NAP1L1, NAP1L5, NBAS, NBL1, NCBP1, NCBP2, NCK1, NDRG1, NDRG2, NDUFS5, NEDD8, NFIB, NFYC, NGLY1, NIBAN2, NIN, NIP7, NIT1, NLGN1, NLN, NOP16, NOP56, NOTCH3, NPR2, NR2C2, NR4A2, NRL, NSMAF, NSMCE4A, NTAN1, NUAK1, NUDT1, NUDT11, NUMA1, NUP107, NUP155, NUP160, NUP54, NUP85, OGFOD2, OGFR, OGG1, OSGIN2, P2RX4, P2RX6, PAGR1, PAK1, PAK2, PALLD, PARD6G, PARK7, PC, PCBP2, PCDH7, PCLO, PDCD4, PDGFA, PDGFRA, PDHX, PDIA4, PDIA5, PDK4, PELI1, PEX10, PEX11A, PEX13, PEX7, PFKP, PGF, PGK1, PHF10, PI4K2A, PICALM, PIGH, PIK3C3, PIK3R1, PIK3R2, PIN1, PIP4K2B, PITPNC1, PKMYT1, PKNOX1, PLAT, PLCE1, PLEKHA5, PLK1, PLXNB1, PM20D2, PMM1, PNRC1, POC1A, POFUT3, POGLUT1, POLD1, POLM, POLR3G, PPARGC1B, PPIP5K1, PPP1CA, PPP1R10, PPP2R2A, PPP2R2C, PRKCA, PRP4K, PRPF8, PRSS12, PRTG, PSEN1, PSIP1, PSMB5, PSMC3IP, PSMD8, PSMD9, PTGDS, PTK2B, PTPN13, PTPRE, PYGB, QSOX1, RAB1A, RAB31, RABEP1, RAC1, RAD21, RANBP1, RANBP2, RAP1GAP, RARA, RARS1, RARS2, RASSF1, RASSF4, RBAK, RBFOX2, RBL2, RBM14, RBP1, RBPMS, RCC1, REEP5, REXO2, RFX3, RGR, RGS2, RHOF, RHOG, RHPN2, RILPL2, RNF14, RNF144B, RNF34, RNF44, RO60, RPAIN, RPE, RPL10, RPL10A, RPL18A, RPL23A, RPL28, RPL9, RPN1, RPS15A, RPS24, RRM2, RTKN, RTN4R, RUSF1, S100A11, SACM1L, SAMD4A, SCAMP1, SCARB1, SCIN, SCRN1, SEC22B, SEC61A1, SEC63, SEL1L3, SELENOK, SELENOP, SERINC3, SF3B5, SFXN3, SH3BGR, SIRAL2, SKP2, SLC10A3, SLC16A1, SLC16A3, SLC16A6, SLC19A2, SLC25A10, SLC25A13, SLC25A5, SLC2A1, SLC2A13, SLC31A1, SLC33A1, SLC35F6, SLC37A4, SLC3A2, SLC44A2, SLC50A1, SLC67A1, SLC6A6, SLC7A1, SLCO5A1, SLIT2, SLPI, SMAD1, SMAD4, SMARCA2, SMARCA4, SMARCD1, SMARCD2, SMC4, SMPDL3B, SMYD3, SNAPIN, SNRK, SNRPA, SNRPD1, SNRPG, SOCS3, SOD3, SORBS2, SP100, SPAG4, SPEN, SPIN1, SPON2, SPPL2A, SPRY1, SPSB1, SPTBN1, SQSTM1, SRPK1, SSH3, SSR4, ST8SIA5, STAG2, STAT1, STEAP3, STRIP2, STUM, SUMO2, SUPT4H1, SUPT5H, SVIL, SYNPO, TACC1, TADA3, TAF1, TAF11, TANC1, TAX1BP3, TBC1D22A, TBCCD1, TCEA1, TCEA2, TCF7L2, TESK2, TFG, TGFB2, THOP1, THRB, TIAM1, TIMP2, TKFC, TKTL1, TLE2, TM4SF1, TMCC2, TMEM268, TMEM59, TMEM8B, TNIK, TNS1, TOM1, TOX, TP53, TP53INP1, TP53INP2, TPD52, TPM1, TPST1, TRAF3, TRIM21, TRIM22, TRIM27, TRO, TRPM3, TRRAP, TSPAN8, TTLL12, TUBG1, TUG1, TULP3, TWF1, UBAP2L, UBE2D1, UBE2L3, UBE2S, UBFD1, UBR5, ULK1, UMPS, UQCRB, UQCRC1, UQCRC2, USP12, USP18, USP7, USP9X, UTP14A, UTP18, UTP25, VAMP1, VAMP3, VANGL2, VAX2, VCAN, VGLL4, VLDLR, VPS39, WDR18, WDR41, WDR6, WSB2, YTHDF2, YWHAB, ZC3H13, ZNF154, ZNF174, ZNF207, ZNF239, ZNF260, ZNF282, ZNF292, ZNF319, ZNF548, ZNF550, ZNF652, ZNF711, ZNF768, ZNF792, ZWINT

Column: NIHMS882515-supplement-Supp_Table_4.xlsx-GSEA_Genesets_Analyzed-C21orf33
Caption: to annotate differentially enriched biological pathways (Fig. 2b, c, Extended Data Fig. 4, and **Supplementary Table 4a–f**)
Genes (720): ABAT, ABCA2, ABCC10, ABHD10, ABR, ACACA, ACADVL, ACLY, ACOT1, ACP1, ACSL3, ADAM19, ADISSP, ADORA2A, ADRB2, AFAP1L2, AGFG2, AHNAK2, AKAP12, AKR1B1, ALDH6A1, ALKBH5, AMD1, AMFR, AMIGO1, AMIGO2, AMOT, AMOTL2, ANAPC4, ANGPT1, ANKRD33B, ANKZF1, ANXA1, ANXA4, AP1B1, APIP, APPL2, ARGLU1, ARHGEF37, ARID1B, ARL4A, ARL6IP1, ARNT, ARPP19, ARRB1, ARRDC3, ARSI, ATG13, ATP5MC1, ATP5MC2, ATP5PB, ATP6V0E2, ATP6V1B2, ATP6V1G2, ATRIP, ATRNL1, ATRX, AUH, AURKA, B4GALT3, B4GALT5, BACH1, BARD1, BBOF1, BBS4, BCL10, BEX1, BIRC2, BMF, BMP6, BMPR1B, BOK, BPNT1, BRCC3, BRD9, BUB1, C1orf21, C1orf53, C2CD5, CACNB2, CALM1, CANT1, CAP1, CAPN5, CASP6, CASP9, CASTOR1, CAT, CBFB, CCDC85B, CCNB1, CCND1, CCNE1, CCNE2, CCNI, CCT2, CCT3, CCT7, CD2AP, CD47, CD55, CD63, CD74, CD9, CDC25B, CDC34, CDC42BPA, CDC42SE2, CDC45, CDC6, CDH3, CDIN1, CDK1, CDK2AP1, CDK5R1, CDKN2A, CDKN2C, CDKN2D, CDR2, CDS1, CDS2, CELF2, CENPA, CEP83, CFAP97, CHCHD3, CHFR, CHUK, CIAO3, CIRBP, CKS1B, CLDN7, CLEC16A, CLGN, CLK1, CLK3, CNIH1, CNN3, CNOT4, CNPY2, COL6A1, COLGALT2, COPS5, COQ3, CORO7, COX5B, COX6C, CPEB2, CPTP, CREB3L2, CREBBP, CRIM1, CSNK1E, CTDP1, CTNNA3, CTNND1, CUL3, CXXC5, CYB5R1, DCK, DDR1, DDX27, DEK, DEPTOR, DERL1, DGCR2, DGKD, DGKG, DGKZ, DHX15, DIDO1, DIPK2A, DLC1, DMPK, DMXL2, DOCK1, DOCK10, DORIP1, DPY19L1, DSC2, DST, DUSP18, DUSP9, DYRK2, DYRK4, E2F1, E2F3, ECI1, ECT2, EDF1, EGR1, EHMT1, EID1, EIF3J, EIF4E, EIF5A2, ELK1, ELOC, ELOVL4, EMID1, EMP3, ENDOD1, ENG, ENO1, ENO2, EPHA2, EPHB4, ERO1A, ESD, ESF1, ESPL1, ETHE1, EXOC5, EXOC7, FAM171A1, FAM193B, FAM199X, FANCB, FARP2, FASN, FDX1, FDXR, FGF13, FGF2, FGL2, FHOD3, FLNB, FLYWCH2, FNBP1L, FNDC3B, FOXN3, FSCN1, FTH1, FUCA1, FUS, FZR1, G3BP2, GABARAPL2, GAD1, GAR1, GBE1, GCNT2, GDPD1, GFUS, GGA2, GLIPR1L2, GMNN, GMPPB, GNA12, GNB3, GNG2, GNL2, GNPTAB, GOPC, GPI, GPR135, GPS1, GPS2, GRTP1, GSE1, GSK3B, GTF2E2, GTF3C2, GTSE1, GUCY1B1, GULP1, GYPC, H2BC12, H3C7, H3C8, HACD3, HAS2, HCFC1, HDAC3, HDAC8, HECTD2, HLA-A, HLA-B, HMGB2, HNRNPDL, HOMER2, HOXD1, HOXD8, HSPA13, HSPA4, HUWE1, HVCN1, ID1, ID3, IDH3A, IFITM1, IGF1R, IL10RB, IL17RB, ING3, INO80D, INPPL1, IRF4, ISOC1, ITGB5, ITPK1, ITPKC, ITPR2, ITPR3, IVD, IVNS1ABP, JADE1, JPT1, KALRN, KCNB2, KEAP1, KIAA1217, KIF22, KLF4, KRAS, L3HYPDH, L3MBTL1, L3MBTL3, LAMA4, LAMP2, LAMTOR2, LAMTOR3, LARP4B, LCAT, LDB1, LDLRAP1, LEF1, LHFPL6, LIF, LIPG, LMAN1, LMO4, LOX, LPCAT4, LPIN1, LPXN, LRIG1, LRP12, LRRC58, LUC7L3, MACROH2A1, MAN1A2, MAN1C1, MANBA, MAP1S, MAP2K3, MAP3K20, MAP4K1, MAPK14, MAPK8, MAPT, MASTL, MCAM, MCM6, MDFIC, MDK, MDM2, MED7, MEF2C, MET, METTL13, METTL23, MFN2, MGLL, MIA3, MOG, MRPL23, MRTO4, MSRB2, MT1E, MT1X, MT2A, MT3, MTA2, MTAP, MTF1, MTHFD2, MTOR, MYH10, MYO1C, NAA30, NABP1, NACC1, NAGPA, NARF, NAT1, NBN, NCBP1, NCDN, NCEH1, NCLN, NDC80, NDUFA13, NDUFB8, NDUFS2, NECTIN1, NEDD9, NEGR1, NEIL1, NEK8, NEO1, NFAT5, NKAIN2, NME1-NME2, NMNAT1, NOP14, NPL, NQO1, NR4A2, NR5A2, NRARP, NSG1, NSMCE3, NSMF, NUCLEOLIN, NUDT11, NUDT4, NUP160, NUP205, NUP214, NUP93, NUPR1, OGG1, OIP5, OLIG1, OPRD1, ORC2, OSBP, OTUD1, OXSM, P2RX5, P4HA1, P4HB, PACSIN2, PAFAH1B1, PALMD, PAM, PAQR3, PARL, PATL1, PATZ1, PCDH9, PCOLCE, PCSK7, PDHA1, PDLIM5, PDXK, PER1, PER2, PFKL, PHF12, PHF2, PICALM, PIERCE1, PIK3R2, PIKFYVE, PIN1, PITPNM2, PITRM1, PLA2G6, PLCE1, PLEKHA5, PLK1, PLP2, PML, PMPCA, PNRC1, POLA1, POLD2, POLI, POLR1E, PPA1, PPARGC1A, PPIL3, PPP1CA, PPP1R10, PPP1R15A, PPP1R16B, PPP2R3C, PPP6C, PPT2, PRDX4, PRIM2, PRKCA, PRKCZ, PRKDC, PRMT2, PRRX1, PRSS23, PSAP, PSEN2, PSMD10, PSMD7, PSMD9, PSME3, PSRC1, PTGR1, PTMA, PTPN1, PXDN, PYGL, QPRT, RAB1A, RAB1B, RAB3GAP1, RAB6A, RAB7A, RABEPK, RAE1, RAF1, RANBP1, RANBP2, RANGAP1, RAPGEF6, RASGRP1, RASSF2, RBM25, RBM4, RBP1, RC3H2, RCOR1, REEP1, REPS2, RFX3, RGS2, RIBC1, RIGI, RIOK2, RND3, RNF11, RNF19B, RNF34, RNF41, RPL10, RPL30, RPS13, RPS6KA5, RPTOR, RRBP1, RRM1, RRM2, RSF1, RUFY3, RUNX1, S100A10, S100A13, S100A6, SAE1, SAMD4A, SAMD8, SBDS, SCFD1, SCO1, SDHC, SDHD, SDR39U1, SEC23A, SEC24C, SEH1L, SELENOS, SF1, SF3A3, SGCD, SGPL1, SH3KBP1, SHC4, SHMT1, SHOX2, SIVA1, SIX1, SIX5, SLC11A2, SLC19A2, SLC1A4, SLC25A10, SLC25A11, SLC25A16, SLC27A3, SLC36A1, SLC39A6, SLC44A1, SLC9A6, SLIT2, SMAD5, SMAD7, SMARCB1, SMARCD3, SMC2, SMNDC1, SMYD2, SNAP29, SNN, SNX9, SOCS2, SOS2, SPAG5, SPARC, SPATA13, SPATA2L, SPTBN1, SRPX, SRSF11, SRSF7, SRSF9, ST3GAL5, ST6GAL1, STAT1, STIL, STIM1, STK11, STK36, STK38, STOML2, STRN3, SUMO1, SUMO3, SUPT5H, SYAP1, SYNE1, SYPL1, TAB1, TBC1D9B, TCEAL1, TCF4, TGFB2, TGIF1, THBS4, THG1L, THOC2, THOC3, TIGAR, TIMM10, TIMP1, TJP1, TK2, TLR2, TLR6, TMC6, TMCC3, TMEM106B, TMEM106C, TMEM138, TMEM184B, TMEM243, TMSB4X, TNC, TNFAIP3, TNFAIP8, TNFRSF21, TNFRSF25, TNFSF10, TNK2, TNPO1, TNS3, TPR, TPST2, TRADD, TRAF1, TRAPPC2L, TRIM2, TRIM22, TRIP6, TRO, TSC1, TSC22D1, TSFM, TSPAN31, TTC3, TUBA4A, TUBB, TUBD1, TUT7, TXNDC16, TXNRD1, TYMS, UBA2, UBA52, UBB, UBC, UBE2D2, UBE2M, UBE2V2, UBE2Z, UBR5, UCHL5, UNC119, USP14, USP2, USP20, USP34, UTP4, VCP, VPS16, VWA1, WBP2, WWP2, XIAP, XPC, XPO1, XRN2, YAF2, YIPF5, ZBTB20, ZBTB41, ZC3H15, ZDHHC7, ZFP36, ZFP36L2, ZFYVE16, ZHX3, ZMIZ1, ZNF148, ZNF157, ZNF200, ZNF268, ZNF404, ZNF433, ZNF444, ZNF780B, ZNFX1

Column: NIHMS882515-supplement-Supp_Table_4.xlsx-GSEA_Genesets_Analyzed-CPT1A
Caption: to annotate differentially enriched biological pathways (Fig. 2b, c, Extended Data Fig. 4, and **Supplementary Table 4a–f**)
Genes (714): ABCA3, ABCB8, ABCB9, ABCC5, ABTB2, ACER2, ACOT13, ACSL1, ADAM17, ADAMTS4, ADCY7, ADI1, ADO, AFG3L2, AGER, AGMAT, AHCTF1, AIDA, AIFM1, AK2, AKAP12, ALDH6A1, ALDH7A1, ALDOC, AMD1, AMOTL2, AMPD2, ANAPC10, ANP32A, ANP32E, ANXA11, ANXA6, AOC2, AP1S1, AP1S2, APC, APEX1, APOC2, APPBP2, AREL1, ARFGAP2, ARFGAP3, ARFRP1, ARHGAP11B, ARHGAP12, ARHGAP45, ARHGAP5, ARHGEF7, ARMC6, ARPC1B, ARVCF, ASPA, ASPM, ASTN2, ATF2, ATP2A3, ATP5MG, ATP6AP1, ATP6V0E2, ATP7A, AURKA, B4GALT2, B4GALT5, BARD1, BCAS1, BCAT1, BCL2, BCLAF1, BID, BIRC2, BIRC3, BNIP3, BNIP3L, BOP1, BORA, BRCA2, BRI3BP, BSDC1, BTF3, BUB1, C1R, C2, CA2, CABLES1, CADM1, CALD1, CALM1, CAMTA2, CANX, CAPG, CAPN2, CAPN3, CARNMT1, CASD1, CASP3, CASP6, CBFB, CBX1, CCDC62, CCNC, CCND1, CCNE1, CCNG1, CCNL1, CD151, CD276, CD2BP2, CD63, CDCA3, CDH1, CDH13, CDK5R1, CDK6, CDKN1A, CDKN2A, CDKN2C, CDKN2D, CDS2, CEBPZ, CELSR2, CENPA, CENPC, CENPE, CERS5, CHAC1, CHD4, CHMP3, CHPT1, CHRM3, CHST3, CIAO3, CKLF, CLDN7, CLK2, CLK3, CLTCL1, CMPK1, CNKSR3, CNOT8, COG7, COIL, COL18A1, COL6A1, COPG2, COPZ1, COX6A1, COX8A, CPT1A, CRB1, CREBZF, CRK, CSF1, CSNK1G2, CSTB, CSTF3, CTCF, CTNNA1, CTSF, CTSH, CTSL, CTSV, CUL4B, CXCR4, CXXC5, CYCS, DAAM1, DAG1, DBP, DBT, DCTD, DCTN4, DDT, DDX11, DEDD, DFFB, DGKA, DGKG, DHCR24, DHCR7, DHDDS, DIXDC1, DLAT, DMPK, DNAAF2, DNAJA1, DNAJB9, DNAJC3, DNTTIP2, DOK4, DPH5, DPM1, DPY30, DPYSL3, DUSP1, DUSP6, E2F1, EDC3, EFNA4, EGR1, EHBP1L1, EHF, EID2, EIF1AX, EIF2S1, EIF4E, EIF4H, ELOA, ELOB, ELOVL7, EMILIN2, ENDOG, ENO1, EPB41, EPB41L2, EPB41L4B, EPHA3, ERAP2, ERBB3, ERCC6, ERGIC3, ETV6, EWSR1, EXOSC10, EXOSC3, FABP5, FADS1, FAIM, FAM120C, FAM163A, FARP1, FARS2, FBLN1, FEN1, FGF11, FGF12, FGFR2, FHL1, FIGN, FIGNL1, FLVCR1, FOS, FOXM1, FRMD6, FRRS1, FURIN, GABARAP, GABBR1, GADD45A, GALNT1, GATM, GCC2, GCHFR, GEM, GEMIN5, GLA, GLG1, GLS, GLYR1, GMFB, GMPPA, GNAO1, GNAS, GNPAT, GPD1, GPR21, GPX3, GPX4, GRB10, GRIK2, GSDME, GSK3B, GSTO1, GTPBP4, H4C2, HAS2, HDAC3, HECA, HECTD2, HEG1, HELLS, HERC4, HES1, HIF1A, HIGD2A, HIP1R, HLA-B, HLA-DMA, HLA-F, HMOX1, HNRNPA3, HNRNPL, HOXB13, HSD17B4, HSPA2, HSPA6, HSPA9, HTT, HYI, ID1, ID3, IDI1, IFI44, IFNGR1, IFT122, IGFBP4, IL12RB2, IL13RA1, IL4R, ILDR2, IMP3, INPP5F, ISG15, ITGA6, ITGBL1, ITPR1, JAG1, JAG2, JUND, KANK2, KCNAB3, KCNJ14, KDM2A, KDM3A, KIAA0232, KIF20B, KIF23, KIF2C, KIFAP3, KIT, KITLG, KLF10, KLHL22, KLHL24, KSR1, LACTB, LAMC1, LANCL2, LARGE1, LASP1, LCP1, LGALS1, LIFR, LIG3, LIN52, LMO4, LMTK1, LONP2, LPAR1, LPIN1, LPP, LRBA, LRFN3, LRP10, LYN, MAN2A1, MAP2K4, MAP3K20, MAPK3, MAPK7, MAPKAPK2, MAPT, MASTL, MATN2, MCC, MCM10, MCM7, MCRIP2, MED10, MEF2C, MEF2D, MEIS2, MEN1, MFAP3, MGAT4A, MIER1, MKLN1, MLLT1, MNAT1, MOB1B, MPPE1, MPZL2, MRPL17, MRPL33, MSH2, MSI2, MSL3, MTHFD1, MTMR14, MTOR, MTSS1, MTUS1, MVK, MYBBP1A, MYC, MYCBP, MYG1, NAA15, NANOS1, NCBP2, NCBP3, NCOA4, NCOA7, NDFIP2, NDOR1, NDRG1, NDRG4, NDUFA2, NDUFS1, NDUFS8, NECAP2, NFE2L3, NFIC, NFKBIL1, NIPAL3, NLK, NLRC5, NME3, NOL4L, NR2F2, NR3C1, NSD1, NTN1, NUCB2, NUDT3, NUP214, NUP54, NUP58, NUP98, OAT, OAZ1, OGG1, OIP5, OPHN1, OXCT1, P2RX4, P4HA2, PAFAH1B1, PBK, PCNA, PCNP, PCNX4, PDE4DIP, PDGFC, PDGFRL, PDK1, PDZRN3, PELI1, PEX3, PHF5A, PHKA2, PHLDA3, PHLPP1, PHTF2, PICK1, PIK3R4, PIP5K1A, PKP4, PLAUR, PLD6, PLEKHA5, PLEKHH1, PLK2, PLK4, PLXND1, PMEPA1, PMPCA, PNMA5, PNPLA2, POLA1, POLD1, POLE, POLG, POLR3D, POMK, POP1, PPIF, PPP1CA, PPP1R12A, PPP1R14B, PPP1R15A, PPP2R1A, PPP3CB, PPP4R2, PPP5C, PRC1, PRIM1, PRKD2, PRMT2, PRMT5, PROCR, PRPS1, PSAP, PSMA2, PSMA4, PSMC3IP, PSMD11, PSMD8, PSME1, PTMS, PTPA, PTPN2, PTPRF, PUS7L, PXDN, PYGM, QDPR, QSOX1, QTMAN, RAB11FIP2, RAB3A, RAB3IP, RAB8B, RACGAP1, RAD51, RAD54B, RAE1, RAF1, RALA, RANGAP1, RAP1GDS1, RAPGEF1, RASAL2, RB1, RBBP6, RBM38, RCOR1, RDX, REEP1, RFC3, RGS12, RIPOR1, RNASET2, RND3, RNF10, RNF141, RNF144B, RNF19B, RPA1, RPL11, RPL12, RPL29, RPL31, RPL36, RPS3A, RPSA, RRAGA, RTN4, RXRA, S100B, SCAMP3, SCCPDH, SCHIP1, SDHC, SEC13, SEC23A, SEL1L3, SELENOS, SEMA3C, SEMA6A, SEMA6D, SERHL2, SERPINA5, SERPINF1, SESN1, SESN3, SFT2D2, SGCE, SGK1, SH3KBP1, SHARPIN, SIK3, SIMC1, SLBP, SLC12A2, SLC16A1, SLC16A3, SLC16A4, SLC17A9, SLC19A2, SLC1A4, SLC20A1, SLC22A23, SLC31A2, SLC35A3, SLC44A2, SLC4A7, SLC6A8, SLC7A5, SMAD5, SMARCA1, SMARCD1, SMARCD2, SMARCD3, SMC3, SMC4, SMDT1, SMG9, SMURF1, SNAPIN, SNRK, SNRPC, SNRPD3, SNRPE, SOCS2, SPC25, SPHK1, SPON1, SPRED2, SPRY2, SPTBN2, SQOR, SQSTM1, SRSF11, SRSF4, SSR4, ST13, ST3GAL1, ST6GALNAC4, STAT3, STING1, STK16, STK3, STK38L, STK4, STRA6, STX18, SUFU, SULF2, SUMO1, SUPT3H, SVIL, SYNRG, SYVN1, TAF1B, TAF9, TAF9B, TAGLN, TALDO1, TASOR2, TAX1BP1, TBXAS1, TCF19, TCF20, TCF4, TCOF1, TCP1, TCP11L1, TERF1, TFDP2, TFPI2, TFRC, TGFB2, TGFB3, TGFBRAP1, TGS1, THBS2, TJP2, TMCC3, TMED10, TMED5, TMEM109, TMEM187, TMEM230, TMEM38A, TMEM9B, TMPO, TNFRSF1A, TOP2A, TPD52L1, TPR, TRAF2, TRAF3IP2, TRIM21, TRIM22, TRIM23, TRMT10A, TSC1, TTK, TUBGCP2, TUFT1, TXNDC16, TXNIP, UAP1, UBALD1, UBALD2, UBE2C, UBE2D3, UBE2QL1, UPF1, USP1, USP32, USP9X, VAMP4, VCP, VDR, WAC, WDR1, WDR44, WDR45, WFDC2, WSB1, XBP1, XIAP, XPC, ZNF184, ZNF22, ZNF256, ZNF266, ZNF292, ZNF587, ZNF593, ZNF600, ZWILCH, ZWINT

Column: NIHMS882515-supplement-Supp_Table_4.xlsx-GSEA_Genesets_Analyzed-COX18
Caption: to annotate differentially enriched biological pathways (Fig. 2b, c, Extended Data Fig. 4, and **Supplementary Table 4a–f**)
Genes (703): AASDHPPT, ABCA2, ABCC1, ABCC5, ABHD3, ABTB2, ACAA2, ACACB, ACAD8, ACAT2, ADCY7, ADORA2B, ADRB2, AFF4, AIMP1, AK1, AKAP10, AKAP7, AKR1B1, ALCAM, ALDH7A1, ANG, ANGPTL4, ANGPTL7, ANP32B, ANXA13, ANXA4, AP1S1, AP5M1, APBA1, APEX1, APOBEC3G, APOOL, APPL1, ARF6, ARHGAP35, ARHGEF3, ARHGEF7, ARID4A, ARNT2, ARRB1, ASAH2B, ASB13, ASCC3, ASF1A, ASNS, ASS1, ATF6, ATP1B1, ATP1B3, ATP2B1, ATP5MC2, ATP7B, ATP8A1, BAD, BAIAP3, BAK1, BARD1, BBIP1, BBLN, BCL2, BCL6, BCS1L, BHLHE40, BIRC5, BLVRA, BMPR1A, BMPR2, BNIP3L, BRCA1, BSG, BST1, BTF3L4, BTG1, BTG2, C11orf71, C18orf32, C1QBP, C22orf39, C3orf52, CA13, CALML4, CAP2, CAPN2, CASP3, CASP4, CASP7, CASP8AP2, CAST, CBLB, CBX1, CCAR2, CCDC136, CCDC88A, CCM2, CCNC, CCNE1, CCNO, CCT2, CCT3, CCT4, CD200, CD9, CDC20, CDC26, CDC42, CDC42EP2, CDC42EP3, CDC42EP4, CDC6, CDCA3, CDH1, CDH12, CDK1, CDK13, CDK19, CDKN1A, CDKN1C, CDKN2A, CDON, CENPW, CFAP298, CFL2, CHRM1, CHRNA5, CILK1, CIT, CKAP2L, CKAP5, CLIP2, CLPX, CLTC, CNTNAP1, COIL, COL6A2, COMT, COQ2, COX4I1, CPEB2, CPSF6, CPT2, CPVL, CRIP1, CRYZ, CSE1L, CSPP1, CSRNP2, CTNNAL1, CTPS1, CTSH, CYTH1, DAD1, DAP3, DCTPP1, DCX, DCXR, DDAH1, DDIT3, DDIT4, DDOST, DDX20, DDX24, DDX39A, DEPDC1, DERL1, DERL2, DGAT2, DICER1, DIP2B, DNAJB5, DNAJC10, DNAJC24, DNM2, DOP1A, DPM2, DRC4, DRC9, DST, DUS1L, DUSP2, DUSP3, DUSP6, DYNC2I1, EARS2, ECE2, ECHDC2, EDARADD, EEF1E1, EFCAB7, EFNA1, EFTUD2, EID1, EIF1B, EIF2AK2, EIF2B2, EIF3A, EIF4A1, ELOA, ELOC, ENPP2, EPHA2, EPHB4, EPHX1, EPHX2, ESRRA, ETF1, ETFA, ETHE1, EVI2A, EVI5, EXOSC8, FAAP100, FABP5, FABP6, FAM107B, FAM110B, FAM13A, FAM162A, FANCE, FARSA, FASN, FBXL7, FDXR, FER, FERMT2, FGD1, FHL1, FKBP10, FKBP14, FLOT2, FNDC3A, FRS2, FRZB, FXN, FZR1, GABARAP, GABARAPL2, GABPB2, GABRB3, GADD45A, GALNT1, GAMT, GAS6, GBA2, GCLC, GCNT2, GDNF, GEMIN4, GIT2, GJA1, GLO1, GLRB, GLRX, GLUL, GNAI1, GNAS, GNS, GPAA1, GPX4, GREB1, GRIK2, GRN, GRWD1, GSK3B, GTF2H5, H2BC12, HACL2, HADH, HAS2, HBG2, HCFC2, HDAC10, HELLS, HES1, HIF1A, HIPK1, HIRA, HIVEP2, HJURP, HLA-A, HMGB1, HMGN3, HNRNPA1, HOMER1, HPF1, HS2ST1, HSDL1, HSPA1L, HSPB1, HSPD1, HTRA1, IDH1, IDH3B, IDI1, IFT122, IGF2R, IK, IKBIP, IL11RA, IL6ST, INF2, INTS6, IRX3, IRX5, ISCU, ITGB1BP1, ITPR3, IVNS1ABP, JADE1, JMJD6, JUN, JUND, KAT8, KATNB1, KCNS3, KCTD12, KDM5A, KIF11, KIF20B, KIF23, KIT, KLF5, KMO, KPTN, KRAS, KRI1, KRT10, KRT18, LAMA1, LAMA3, LANCL2, LARGE1, LATS2, LGALSL, LIMCH1, LIMK1, LMO1, LMTK2, LTB4R2, LTBP3, LTK, LYAR, MAGEA11, MAN2A1, MAP1B, MAP1LC3A, MAP3K20, MAP4K2, MAPK1, MAPK8IP3, MAPT, MARCKSL1, MAT2A, MBD2, MBNL3, MCL1, MCM2, MDFIC, MDM2, MED30, MEIS2, MET, METTL13, MGLL, MGP, MICAL2, MIER2, MKNK2, MLLT3, MMD, MORN2, MPHOSPH6, MPI, MPP3, MPPED2, MR1, MRPL15, MRPL23, MSMO1, MSRB3, MT1E, MT1F, MXRA7, MYBBP1A, MYC, MYCL, MYH9, MYO16, MYO5C, NAA15, NAA16, NAE1, NAGK, NASP, NCBP2, NCKAP1, NCOA6, NDRG1, NDST2, NDUFA6, NDUFB10, NDUFB4, NELFA, NEMF, NEU3, NF1, NFKB1, NID2, NOD1, NPC2, NPM1, NR0B1, NR3C2, NSG1, NUDT3, NUP50, OAT, ODC1, OGA, OGT, OLIG2, ORC6, OXSM, P2RX7, P3H4, P4HTM, PAN2, PAXIP1, PBX1, PCBP4, PCK2, PCSK6, PCTP, PDE3B, PDE4B, PDGFC, PDK1, PDLIM4, PDXDC1, PDXK, PER1, PEX19, PGAM1, PGD, PHB2, PHKA1, PHLDA2, PHLDA3, PICALM, PICK1, PIERCE1, PIF1, PIGC, PIGT, PIGZ, PLA2G3, PLEKHO1, PLK1, PLK2, PML, PMP22, PMS2, PNISR, PNMA1, PNO1, PNP, PODXL2, POLE, POLE2, POLG2, POLR3D, POM121, POMZP3, PPFIBP1, PPIE, PPM1L, PPM1M, PPME1, PPP1R15A, PPP1R3D, PPP2CA, PREP, PREX1, PRKACA, PRMT1, PRPF3, PRR5, PSD3, PSMA5, PSMD10, PSMD12, PSMD9, PSMF1, PSPH, PTP4A3, PTPA, PTPDC1, PTPN1, PTPRF, PTPRM, PVR, PYGL, PYGO1, RAB11FIP4, RAB5B, RAD51, RAD54B, RAD54L, RAE1, RAF1, RANBP2, RAPGEF6, RB1, RCN3, REPIN1, RER1, RFC1, RHBDF1, RHOB, RIN2, RMDN1, RNASEH2A, RND1, RNF181, RNF24, RNH1, ROBO1, ROCK1, ROPN1B, ROR1, RPA2, RPL12, RPL28, RPL34, RPL7, RPS7, RRAS, RRBP1, RRM1, RSF1, RUNX1, RUNX2, S100A13, SAFB2, SCCPDH, SCUBE2, SEC14L2, SEC61A1, SELENOM, SELENOP, SERPINA3, SERPINA5, SERPINE2, SETDB2, SFI1, SGCD, SGK1, SHCBP1, SHROOM2, SHROOM3, SIAE, SIK1, SIVA1, SKIC2, SKP2, SLAIN2, SLC12A2, SLC12A4, SLC12A6, SLC15A4, SLC1A5, SLC22A23, SLC25A14, SLC25A51, SLC31A1, SLC39A6, SLC45A3, SLC52A2, SLC67A1, SLC7A5, SLFN12, SMAD7, SMARCD1, SMARCD3, SMARCE1, SMC2, SMC4, SMC6, SMG1, SMPDL3B, SMS, SNRPA1, SNRPD1, SNX10, SP3, SPARC, SPOCK1, SPRED1, SPRED2, SPSB3, SPTBN1, SRSF5, SRSF9, SSB, STAMBP, STAT3, STBD1, STIL, STIM1, STK11, STK16, STK3, STK36, STOM, STRAP, STX6, STX8, SYNPO, TAP1, TAPT1, TASOR2, TAX1BP3, TBL1XR1, TBPL1, TCEA1, TCERG1, TCF19, TEAD2, TEAD4, TERF2, TFPI2, TGFBRAP1, THBS1, TIGAR, TIMM13, TJP1, TK2, TLE1, TLR2, TMEM141, TMEM154, TMEM165, TMEM248, TMEM45A, TMEM51, TNFAIP6, TNFRSF11A, TNFSF10, TNFSF12, TP73, TPI1, TPM3, TRAF1, TRAFD1, TRAPPC4, TRAPPC6A, TRIM34, TRIM47, TRMT61A, TRNT1, TRRAP, TSN, TSPAN14, TSPAN6, TTC3, TUBB2A, TUFM, TXN, TYMS, U2AF1, UBA3, UBE2D3, UBE2G1, UBE2G2, UBE2K, UBE2L6, UBE2N, UBIAD1, UPF1, USO1, USP9X, VAMP1, VAPB, VEGFA, VWF, WARS1, WDR43, WLS, WSB1, YWHAH, ZDHHC17, ZFAND6, ZFP36L1, ZFYVE1, ZNF124, ZNF195, ZNF3, ZNF430, ZNF529, ZNF540, ZNF830, ZNF875, ZSCAN32

Column: NIHMS882515-supplement-Supp_Table_4.xlsx-GSEA_Genesets_Analyzed-SDHB
Caption: to annotate differentially enriched biological pathways (Fig. 2b, c, Extended Data Fig. 4, and **Supplementary Table 4a–f**)
Genes (705): ABAT, ABCA2, ABCA3, ABCA8, ABCB7, ABCC4, ABHD12, ACKR3, ACSM3, ACTN1, ACYP1, ADA, ADAMTS12, ADGRB2, ADGRG6, ADI1, ADORA2B, AEBP1, AFAP1L1, AFG3L2, AGL, AIMP1, AKAP5, ALCAM, ALDH3A2, ALDH6A1, ALDH9A1, ALDOC, ALG5, AMT, ANG, ANGPTL2, ANKRD11, ANXA1, ANXA2, APC, APOC2, APOD, APOE, AQR, ARF3, ARHGAP27, ARHGEF12, ARID1A, ARID4A, ARID5B, ARLN, ARPC2, ARRB2, ASNS, ATF3, ATG101, ATG5, ATP11A, ATP5MC1, ATP6AP2, ATP8B2, ATPAF1, ATRX, AZIN1, BACC1, BAIAP2, BATF3, BAX, BAZ1A, BCAS2, BCAT2, BCL2, BCS1L, BET1, BEX1, BIK, BIRC2, BKGD, BRCA1, BRSK1, BUD31, C12orf75, C1QTNF1, C1orf174, C6orf62, CA12, CA2, CAB39, CALCOCO1, CALR, CAMSAP1, CAPN5, CAPN7, CASP4, CASP6, CASP8, CASP8AP2, CASP9, CAVIN1, CBX4, CCN1, CCND1, CCNJL, CCNO, CCT6A, CD63, CD83, CDC25A, CDC45, CDK1, CDK11A, CDK2AP1, CDK5, CDKN1A, CDKN2C, CDON, CENPA, CENPE, CEP162, CEP19, CEP350, CEP57, CEP68, CHD2, CHD4, CHD8, CKB, CKS2, CLCN5, CLIP1, CLOCK, CMAS, CNIH2, CNNM4, CNOT8, COA3, COG3, COG7, COL18A1, COQ2, CPEB3, CPT1A, CR1L, CRIM1, CROT, CSNK1A1, CTNND1, CTSL, CTTN, CXCR4, CYB561, DAB2, DCLK2, DCPH1, DDR2, DDX24, DENND4A, DERL1, DHX9, DLGAP5, DNAJB2, DNAJC1, DNAJC21, DNER, DNPH1, DOCK5, DPM1, DR1, DSE, DSTN, DTNBP1, DUSP1, DUSP6, DYRK2, E2F2, ECT2, EEF1A1, EEF2, EFEMP2, EFHD1, EIF2B4, EIF3B, EIF3I, ELAVL1, ELOB, ELOVL5, EMP1, ENC1, ENO2, EPHA3, EPHB2, ERCC3, ERCC6L, ESPL1, ETFB, ETV5, EXO1, EXOSC8, EXT2, F3, FADS1, FAM171A1, FAM171B, FAP, FAU, FEM1B, FEN1, FGD4, FGFR1, FHL1, FHOD3, FIGNL1, FKBP1A, FN1, FOSB, FOXO4, FUBP1, FXR1, FYB1, FYN, FZD4, GAA, GAR1, GDNF, GFPT2, GINS2, GINS3, GJC1, GKAP1, GLUD1, GLYR1, GMPR, GNA11, GNAI1, GNG2, GNG5, GNG7, GOLGA2, GOLIM4, GPR146, GPR17, GRN, GRPEL1, GSTM1, GUCY1B1, GYS1, H2AC11, H2AC6, H2AX, HBE1, HDAC10, HERC3, HERPUD1, HES6, HIPK2, HIVEP2, HK2, HLA-A, HMGB3, HMGCL, HMGN2, HMGN3, HOMER1, HPRT1, HSD17B1, HSPA2, HSPA9, HUWE1, ICMT, IDH3A, IDI1, IFIH1, IKBKE, IL23A, ILF2, ING4, IQCE, IQSEC2, IRS1, ITGA4, ITPR2, ITSN1, ITSN2, JARID2, JCAD, KARS1, KAT7, KDELR3, KIDINS220, KIF16B, KIF23, KLF3, KLF7, KLHL13, KLHL14, KLHL21, KLHL24, KLHL36, KLHL42, KPTN, LAMA2, LBR, LDB1, LDHD, LDLRAD4, LGR4, LIF, LIFR, LIMS1, LMAN1, LMNB2, LMO1, LOX, LPGAT1, LSR, LZTS2, MAD2L1, MAF, MAFF, MAGED1, MAOA, MAP2, MAP3K14, MAPK10, MAPK6, MAPT, MCL1, MCM7, MDFIC, MDM4, MED14, MEIS1, MEIS2, MEST, METTL3, MGLL, MGST2, MIA3, MID1IP1, MIER1, MLST8, MMD, MNAT1, MPP3, MPST, MPZL1, MRPL49, MRPS12, MRPS21, MSN, MST1, MT2A, MTBP, MTF2, MTMR2, MTSS1, MYBL2, MYLIP, MYO16, NAA15, NAXD, NCAPH, NCOA4, NDFIP2, NDN, NDRG1, NDUFA6, NDUFB4, NDUFC1, NDUFS3, NDUFS5, NEDD8, NEGR1, NFASC, NFE2L2, NFIX, NFKBIA, NHERF1, NINJ1, NIP7, NIPSNAP2, NIT1, NLGN3, NLGN4X, NOL3, NPC1, NQO1, NR3C1, NRAS, NRN1, NSD3, NSG1, NSMCE4A, NTS, NUDT5, NUMA1, NUP153, NUPR1, OAZ2, OLIG2, OPN3, OPTN, OSBPL1A, OSMR, OXCT1, PAFAH1B1, PAGR1, PAM, PAPOLA, PARP1, PBK, PBX3, PCDHGC5, PCK2, PCNA, PCSK6, PDCD6, PDE12, PDE4B, PDIA6, PDLIM1, PDS5A, PDS5B, PDZRN3, PEA15, PEX3, PEX7, PFN2, PGK1, PHF21A, PHF5A, PHF8, PHLDA3, PIAS3, PIGN, PIK3CA, PIK3R1, PILRB, PIP5K1A, PKIB, PLEKHA7, PLEKHO1, PLOD2, PLXNC1, PNMA2, PNO1, PNP, PNPLA8, POGLUT1, POLE, POLE3, POU2F1, PPIF, PPIH, PPM1F, PPM1G, PPP1R2, PPP1R3C, PPP2CB, PPP2R2C, PREP, PRKAG2, PRKCD, PRKCZ, PRKRA, PRPF4, PRR11, PRUNE1, PSIP1, PSMB9, PSMD10, PSMD11, PSMD12, PSMD13, PSMD2, PSMD3, PSMD6, PVR, PXYLP1, QSER1, RAB15, RAB33A, RAB3IL1, RAB4A, RABGAP1, RABGAP1L, RAD1, RANBP2, RARB, RARRES1, RASGRP3, RASSF1, RB1CC1, RBMS1, RBPMS, RCBTB1, RCBTB2, RERE, RFC4, RHOB, RHOBTB1, RHOF, RIN2, RIOK3, RLF, RNASEH2A, RNF19B, ROBO2, RP2, RPA3, RPAP3, RPE, RPGRIP1L, RPL13, RPL14, RPL18, RPL22, RPL6, RPS2, RPS27A, RPS6KA4, RPS7, RRP9, RSRP1, RTEL1, RWDD3, RXRA, RYK, S100A1, S100A11, S100A13, SAC3D1, SAR1A, SAT1, SATB1, SCAF11, SCARA3, SCD, SCN1B, SDC4, SEC23B, SEC61A1, SEMA3D, SEMA7A, SENP7, SEPSECS, SERINC1, SERINC3, SERPINE2, SERPINF1, SESN2, SGCB, SGK1, SHKBP1, SIK1, SKAP2, SLBP, SLC1A3, SLC25A12, SLC25A13, SLC25A3, SLC2A6, SLC43A1, SLC67A1, SLC6A6, SLC7A5, SLC7A6, SLITRK1, SLTM, SMAP1, SMARCA5, SMARCB1, SMARCC2, SMARCD1, SMC1A, SMC2, SMC4, SMOX, SMURF2, SNAPC2, SNN, SNTA1, SNX2, SNX5, SNX6, SOAT1, SOCS4, SOX4, SP110, SP3, SPOCK1, SPON2, SPR, SQOR, SQSTM1, SREK1, SRGN, SRM, SRP19, SRPK1, SRPK2, SRRT, SRSF11, SRSF2, SSBP1, ST3GAL1, STAM, STIL, STIP1, STK10, STK11, STK24, STK38, STK4, STMP1, STOM, STXBP6, SUMO1, SUMO2, SUN2, SYDE1, SYF2, SYNE1, TAF2, TALDO1, TARS1, TBC1D9, TCTA, TELO2, TERF2, TEX264, TFAM, TFRC, TGFB3, TGFBR2, THEMIS2, TIMM13, TIMM22, TIMM8B, TIMP2, TK1, TKFC, TLE2, TLE3, TLE4, TLK2, TMEM100, TMEM109, TMEM11, TMEM126A, TMEM158, TMEM208, TMEM87B, TNFRSF19, TNFSF13, TOMM5, TPP1, TPRKB, TRAF4, TRAM2, TRAPPC3, TRIM25, TRIM8, TRIM9, TRIO, TSC1, TSFM, TSPAN13, TSPAN7, TTC13, TTYH1, TUB, TUBA1B, TUBB2A, TUBB4A, TUBB6, TUBGCP2, UBE2D2, UBLCP1, UBTD1, UGCG, ULK2, UMPS, URB2, USP1, USP33, USP6NL, UTP14A, VAMP4, VAMP8, VEGFA, VHL, VKORC1L1, VOPP1, XRCC5, YKT6, ZBED5, ZC3H14, ZEB2, ZNF195, ZNF207, ZNF280C, ZNF318, ZNF506, ZNF593, ZNF608, ZNF638, ZUP1, ZW10
